Paper: PMC12579647
Gene lists read by software from the paper's tables and supplementary files (Rummagene). Names were converted to human gene symbols, whatever the organism studied; row order is not kept.

Column: 12195_2025_851_MOESM1_ESM.pdf-0-Unnamed_0
Genes (12): ACE2, ACTR3, CD209, CD33, CLEC10A, CTSL, GAPDH, MYO6, SIGLEC10, SIGLEC9, TMPRSS2, WT1

Column: 12195_2025_851_MOESM2_ESM.pdf-0-TMPRSS2
Genes (10): ACE2, ACTR3, CD209, CD33, CLEC10A, CTSL, MYO6, SIGLEC10, SIGLEC9, TMPRSS2
